Source: Rummagene, which extracts columns of genes from supplementary tables. Genes are given as human symbols even where the study used another organism, and not in the table's order.

Genes (6): CD34, CD99, ERG, NKX2-2, NKX3-1, SMN1
Column: pas-45-1669-s002.docx-0-Name
Caption: SUPPLEMENTARY MATERIAL

Paper: PMC8598111
